Paper: PMC8454927
Source: Rummagene, which extracts columns of genes from supplementary tables. Genes are given as human symbols even where the study used another organism, and not in the table's order.

Column: fphys-12-651690.nxml--Gene
Caption: downregulated. All genes are displayed in Figure 1, and DEGs are listed in Supplementary **Table 1**  Top 30 DEGs identified in gene expression microarray analysis of seven patients with DKD and seventeen LDsNPHS2CXCL6LTFPCOLCE2BRE-AS1FGF1NDNFLYZUSP2CLIC5PDK4CTHRC1DUSP1VCANCPA3ALBPSPHFCER1ATAC1ST6GALNAC3PODXLSIK1CYP27B1ALOX5ZBTB16ERRFI1CX3CR1SOSTIP6K3WT1
Genes (29): ALB ALOX5 CLIC5 CPA3 CTHRC1 CX3CR1 CXCL6 CYP27B1 DUSP1 ERRFI1 FCER1A FGF1 IP6K3 LTF LYZ NDNF NPHS2 PCOLCE2 PDK4 PODXL PSPH SIK1 SOST ST6GALNAC3 TAC1 USP2 VCAN WT1 ZBTB16
